Paper: PMC4400391
Source: Rummagene, which extracts columns of genes from supplementary tables. Genes are given as human symbols even where the study used another organism, and not in the table's order.

Column: ijbsv11p0604.nxml--Gene_symbol
Caption: glycosylases have been identified in plants, including ROS1, DEMETER (DME), and the DME-like proteins **2**  Human DNA glycosylases and their known substrates and functionsTDGMBD4SMUG1UNGNEIL1NTHL1
Genes (6): MBD4, NEIL1, NTHL1, SMUG1, TDG, UNG
